Source: Rummagene, which extracts columns of genes from supplementary tables. Genes are given as human symbols even where the study used another organism, and not in the table's order.

Genes (6): TLR2, TLR4, CD274, SDHA, TLR7, IL10
Column: 13071_2019_Article_3827.nxml--Gene_symbol
Caption: Canine reference and target immune genes used in this study [23, 3**1**]  Canine reference and target immune genes used in the present studyTLR2TLR4TLR7IL-10IFN-γPD-L1LOC479750SDHA

Paper: PMC6894470
